Paper: PMC11940312
Source: Rummagene, which extracts columns of genes from supplementary tables. Genes are given as human symbols even where the study used another organism, and not in the table's order.

Column: biomedicines-13-00686.nxml-Table_5-01
Genes (7): AIMP1, CCL23, CCR5, CXCL12, IL10RA, IL21, MIF

Column: biomedicines-13-00686.nxml-Table_5-02
Genes (7): BMP1, CCL24, CCR6, CXCL13, IL10RB, IL27, NAMPT

Column: biomedicines-13-00686.nxml-Table_5-03
Genes (7): C5, CCL26, CCR8, CXCL2, IL13, IL3, OSM

Column: biomedicines-13-00686.nxml-Table_5-04
Genes (7): CCL1, CCL3, CD40LG, CXCL3, IL15, IL33, SPP1

Column: biomedicines-13-00686.nxml-Table_5-05
Genes (7): CCL11, CCL4, CSF1, CXCL5, IL16, IL5, TNF

Column: biomedicines-13-00686.nxml-Table_5-06
Genes (6): CCL13, CCL5, CSF2, CXCL6, IL15RA, TNFRSF11B

Column: biomedicines-13-00686.nxml-Table_5-07
Genes (7): CCL15, CCL7, CSF3, CXCL9, IL17C, IL7, TNFSF10

Column: biomedicines-13-00686.nxml-Table_5-08
Genes (7): CCL16, CCL8, CX3CL1, CXCL8, CXCR1, IL17F, TNFSF11

Column: biomedicines-13-00686.nxml-Table_5-09
Genes (7): CCL17, CCR1, CX3CR1, CXCR2, IL1A, IL9, TNFSF13

Column: biomedicines-13-00686.nxml-Table_5-10
Genes (7): CCL2, CCR2, CXCL1, FASLG, IL1B, IL9R, TNFSF13B

Column: biomedicines-13-00686.nxml-Table_5-11
Genes (7): CCL20, CCR3, CXCL10, IFNA2, IL1R1, LTA, TNFSF4

Column: biomedicines-13-00686.nxml-Table_5-12
Genes (6): CCL22, CCR4, CXCL11, IL1RN, LTB, VEGFA
